Paper: PMC7239312
Gene lists read by software from the paper's tables and supplementary files (Rummagene). Names were converted to human gene symbols, whatever the organism studied; row order is not kept.

Column: CTM2-10-45-s004.docx-0-Antibodies
Caption: Supporting information  Click here for additional data file
Genes (6): CD163 CD8A KRT19 KRT7 GPC3 CD274
